Paper: PMC4384232
Source: Rummagene, which extracts columns of genes from supplementary tables. Genes are given as human symbols even where the study used another organism, and not in the table's order.

Column: 12958_2015_6_MOESM1_ESM.docx-0-Gene_name
Genes (15): CD34, DES, FGF21, FGFR1, FGFR2, FGFR3, FGFR4, KLB, KRT7, PPARA, PPARG, SLC2A1, SLC2A3, SLC2A4, TBP
